Paper: PMC3164665
Source: Rummagene, which extracts columns of genes from supplementary tables. Genes are given as human symbols even where the study used another organism, and not in the table's order.

Column: pone.0023956.s003.xls-tableImprinted-Table_S1_List_of_the_probes_corresponding_to_imprinted_genes_in_the_GHS_dataset
Caption: in the GHS dataset. Among the 10,806 well-annotated autosomal probes, 97 probes (listed in **Table S1**)  List of the probes corresponding to imprinted genes in the GHS dataset. (XLS)  Click here for additional data file
Genes (51): CDKN1C PHLDA2 ABCA1 ANKRD11 WT1 DLK1 PPP1R9A SLC67A1 OSBPL5 L3MBTL1 COPG2 ZNF331 DDC KLF14 MKRN3 INPP5F DLX5 KCNK9 DLGAP2 RBP5 NNAT IGF2 ZNF597 NAP1L5 IGF2R PEG3 GRB10 TFPI2 SNRPN WIF1 PLAGL1 MEST CPA4 RB1 LRRTM1 CALCR BLCAP MAGEL2 UBE3A SGCE ZNF264 PEG10 PRIM2 GNAS NDN DIRAS3 SLC22A2 NLRP2 KCNQ1 TP73 SLC22A3
